Gene lists read by software from the paper's tables and supplementary files (Rummagene). Names were converted to human gene symbols, whatever the organism studied; row order is not kept.

Genes (7): ATXN2 CHD7 UNC5B HSD3B1 ABCA13 DGKQ FMNL2
Column: genes-12-00310.nxml--Genes
Caption: in 7 mGluR pathway genes, including DLGAP1, GNAQ, GNG2, GRIK2, GRM7, PRKCG, and PRKACB (**Table 5**)  Rare recurrent variants in noncoding regions for mGluR genesGRM7DLGAP1GNG2GRIK2PRKACBGNAQPRKCG

Paper: PMC7927037
